Gene lists read by software from the paper's tables and supplementary files (Rummagene). Names were converted to human gene symbols, whatever the organism studied; row order is not kept.

Genes (7): SOX9, ARX, HES1, PTF1A, PDX1, PAX4, NKX6-1
Column: 41598_2020_Article_57903.nxml--TFs
Caption: lineage maturation stages are not isolated, since multiple activation and inhibition regulations coordinate them. PDX**1**  Activation and inhibition relationships of the essential TFs in the core endogenous network for major pancreatic lineage decisionsPDX1PTF1ANKX6.1SOX9HES1NGN3ARXPAX4

Genes (5): PDX1, NKX6-1, PTF1A, PAX4, SOX9
Column: 41598_2020_Article_57903.nxml--Activators

Genes (5): HES1, PAX4, NKX6-1, ARX, PTF1A
Column: 41598_2020_Article_57903.nxml--Inhibitors

Paper: PMC6981170
